Gene lists read by software from the paper's tables and supplementary files (Rummagene). Names were converted to human gene symbols, whatever the organism studied; row order is not kept.

Genes (18): PRPF31, NR2E3, CNGA3, SLC24A1, BEST1, PRPF8, BBS9, BBS1, IQCB1, USH2A, RHO, SDCCAG8, LCA5, RS1, CHM, RP1, NRL, RPGR
Column: srep33248.nxml--Gene
Caption: of novel mutations that had not previously been associated with retinal disease were identified (**Table 1**)  List of novel disease-associated mutations identified in this studyBBS1BBS9BEST1CHMCNGA3IQCB1LCA5NR2E3NRLPRPF31PRPF8RHORP1RPGRRS1SDCCAG8SLC24A1USH2A

Paper: PMC5021935
